Gene lists read by software from the paper's tables and supplementary files (Rummagene). Names were converted to human gene symbols, whatever the organism studied; row order is not kept.

Genes (83): METTL24, FAR1, ZNF418, IFITM1, PLEKHH2, DGKZ, SECTM1, EPHX3, LIME1, ZNF135, ZNF880, DBNDD2, MTHFD2, ZNF233, SLC13A5, RAB31, ZNF83, SPINT2, RASL12, SGCB, GSTP1, CTHRC1, CCNI2, LAG3, AKR1E2, KRABD3, RBP1, FBXL2, B3GALNT1, ZNF471, ZNF391, NOVA1, ZNF69, ZSCAN18, DYDC1, DKK3, LDHB, NSUN7, GRHL2, RABGGTB, SERP2, USP44, GPX7, ZNF382, ZNF43, POPDC1, FCHSD1, UCP2, ZNF502, ZNF701, FAHD2B, ZNF577, RNF135, ZNF287, ZNF568, TRIM17, GNB4, NRSN2, ZNF879, CCNJ, NXPE3, NHERF2, QSOX1, RPL39L, MARVELD1, MYCBPAP, EID3, TAL1, ISYNA1, GNPDA2, XKR6, GNG4, LY75, FES, COX7B2, C17orf67, KIAA1143, INPP5B, ZNF454, STMN3, DCDC2, MBOAT2, SLC25A36
Column: aging-13-203249-s003.xlsx-Sheet1-Supplementary_Table_4_Results_of_differential_analysis_between_normal_samples_and_HCC_samples_Relating_to_Figure_4A
Caption: genes (23 hypermethylation genes and 5 hypomethylation genes) in ICC (Figure 4A, 4C and **Supplementary Tables 4**)

Paper: PMC8312421
